Paper: PMC12720031
Source: Rummagene, which extracts columns of genes from supplementary tables. Genes are given as human symbols even where the study used another organism, and not in the table's order.

Column: mmc1.docx-2-Biomarker
Genes (18): ADK, AFAP1L2, ANKRD9, CEACAM1, CEACAM19, CEACAM21, CEACAM3, CEACAM4, CEACAM5, CEACAM6, CEACAM7, CEACAM8, DLX3, HOXB5, MNX1, RASL11A, SPIRE2, TGFB2
